Paper: PMC5988444
Source: Rummagene, which extracts columns of genes from supplementary tables. Genes are given as human symbols even where the study used another organism, and not in the table's order.

Column: main.nxml--Gene
Caption: and inward currents (Fig. 2). The primers used in this article are given in **Table 1**  Sequence of PCR primersSCN5ANE-NaKCNMA1KCNA4KCND2KCND3KCNH1KCNH2CACNA1CCACNA1GGAPDH
Genes (10): CACNA1G, KCNMA1, KCNA4, SCN5A, KCND2, KCNH1, KCND3, KCNH2, GAPDH, CACNA1C
